Paper: PMC8260853
Source: Rummagene, which extracts columns of genes from supplementary tables. Genes are given as human symbols even where the study used another organism, and not in the table's order.

Column: fvets-08-688611.nxml--Gene_names
Caption: in accordance with the sequences published in GenBank for qRT-PCR and are shown in **Table 3**  Primers for qRT-PCR detection of ileum mucosal barrier related indices and inflammation-related cytokinesZO-1Claudin-3TFF2MUC2IFN-γIFN-αIL-1βIL-17AIL-22IL-6GAPDH
Genes (7): GAPDH IL17A IL22 IL6 MUC2 TFF2 TJP1
